Gene lists read by software from the paper's tables and supplementary files (Rummagene). Names were converted to human gene symbols, whatever the organism studied; row order is not kept.

Genes (10): ANKRD34B ATP6V1C2 CD38 HCRTR1 KCNK13 LUM MTNR1A MYT1 SPEM2 TBC1D3H
Column: 41598_2023_Article_46724.nxml--Gene_ID
Caption: RT-PCR was carried out using the LightCycler® **4**  RT-PCR primersACTBADRB1ALDH3A1CAMK2BCYP1A1CYP1B1IL21R

Genes (7): ACTB ADRB1 ALDH3A1 CAMK2B CYP1A1 CYP1B1 IL21R
Column: 41598_2023_Article_46724.nxml--Gene
Caption: RT-PCR was carried out using the LightCycler® **4**  RT-PCR primersACTBADRB1ALDH3A1CAMK2BCYP1A1CYP1B1IL21R

Paper: PMC10630401
